Paper: PMC12240792
Source: Rummagene, which extracts columns of genes from supplementary tables. Genes are given as human symbols even where the study used another organism, and not in the table's order.

Column: Table_1.docx-0-Antibody
Genes (5): CCNA2, CCND1, CCNE1, GAPDH, RB1

Column: Table_2.docx-0-Gene_symbol
Genes (8): CCNA2, CCNB1, CCND1, CCNE1, CCNE2, CDK4, CDK6, GAPDH
